Paper: PMC6371455 (part 3 of 3)
Source: Rummagene, which extracts columns of genes from supplementary tables. Genes are given as human symbols even where the study used another organism, and not in the table's order.

Column: 13059_2019_1644_MOESM4_ESM.xlsx-g_D0_C2-Unnamed_0
Genes (121): ARB2A, HSDL2, ADK, C11orf58, POLB, STK38L, STT3A, IFTAP, ERMARD, KRIT1, LMBR1, SCG3, NOMO3, ILF3, PDCD10, SPIN1, ACTR10, STXBP4, HACD3, FKTN, CGRRF1, PCCA, FANCI, RUFY1, BUB1B, MARCHF7, EI24, CEP57L1, SFI1, GINS1, DGLUCY, PKN2, PHACTR2, HSD17B4, N4BP2L2, CALM1, USP10, ANXA5, ZNF613, DDX19A, UPF3A, CDS2, RAC1, RRM1, ACBD5, BLOC1S6, PPP2R3C, BCL2L13, LDHA, TIMM23B, RAD51C, ERCC1, WASHC4, FCGRT, ALDH3A2, SLC30A5, DPH5, DNAJA3, HAUS2, CHD1L, DCUN1D4, RBM47, VEZT, CSNK1G3, KRABD5, TOP6BL, TERF1, TYW3, GULP1, LARP4, SF1, TDG, AHI1, ZNF791, SNAP23, MRPL48, PUM2, ZNF90, NDUFA10, PCM1, CAPN7, MRS2, MDH1, NPIPA9, PCMT1, PSMA6, METTL5, GCC2, ATP5MG, ARL6IP6, MLLT10, UBAP1, RSAD1, TNPO1, PTCD3, VPS26A, PDPR, ZNF766, HNRNPH1, HADH, FDFT1, YBX3, ACSF3, NASP, SCYL2, MED16, TRIM6, SLC3A2, TTC17, TRIOBP, ZNF274, PDCD6IP, NSMCE2, HAUS1, ARID4A, NDUFB5, RNF13, ST7L, ATP2C1, GABRA5, NDUFA5

Column: 13059_2019_1644_MOESM4_ESM.xlsx-h_D3_C1-Unnamed_0
Genes (186): RBM25, EI24, DRG1, VEZT, RAB5B, HAUS1, CNOT8, GOLM2, AKIRIN1, SETD5, USP47, PKN2, NOL11, KTN1, CANX, DGUOK, ABHD18, APPL1, SNRNP70, CFLAR, ITM2C, MYG1, SLC30A5, ITSN1, MGST2, NDUFA5, IFT88, GCC2, DRG2, U2AF1, NRP1, TMEM50A, IFT38, WASHC4, MLF1, PTCD3, MRPL48, NASP, ATG10, LARP4, CGGBP1, ABI2, ALDH3A2, WSB1, VAPB, LCLAT1, INTS10, CCT7, IFTAP, DYNC1I1, TMEM248, MTHFD1, API5, SEH1L, BLOC1S6, PDCD4, PAFAH1B1, LAMP2, SNAP23, CEP57, ZCCHC17, KIF2A, CHMP7, HSDL2, HADH, KAT7, PHF3, DPH5, FAM221A, SFT2D2, COA8, AP1S2, METTL5, PSMD9, SCAMP1, SEPHS1, NAA60, FGFR1OP2, TTC17, BMF, HIKESHI, CGRRF1, C11orf58, TERF1, RNF13, QPCT, ERCC1, CCAR1, ADD3, DECR1, PPP2R5C, ATP2C1, PCLAF, EIF3L, UBAP1, OPA1, STAM, SLC3A2, MFF, CSNK1G3, ZC2HC1A, MDH1, REEP5, ACTR10, RPRD1B, PBX3, CEP57L1, NQO2, PDCD10, TCF25, KMT2E, LDHA, PHF20, CSNK1A1, PPP2R1A, FDFT1, ADD1, FUT8, ACVR2A, RNF10, RSPRY1, CCNB2, PPP6R3, SCYL2, GPBP1, ZNF90, USP10, TYW3, PCM1, PKIG, APC, CYB5R2, ZNF587B, UBXN2B, ILF3, CCNC, ETFA, MARCHF7, CDCA7, UBXN4, MLLT10, SMIM7, PCCB, OGDH, PDCD6IP, PMS1, RAD17, CTNNA1, WARS1, CALM1, SLF1, TNPO1, CCDC117, CREB1, VPS26A, MEF2A, ICE2, HSD17B4, HNRNPH1, HACD3, APLP2, MDH2, SMARCAD1, SUSD4, CSTPP1, NDUFB5, UPF3A, ARMC10, GSN, BTBD3, BCL2L13, CDS2, NOMO3, ZFYVE16, RAC1, ETF1, ALDH2, GALNT2, KCTD20, PHACTR2, RBMS2, CIBAR1, FNTA, HNRNPUL1, NFYC, DYNC1LI2

Column: 13059_2019_1644_MOESM4_ESM.xlsx-i_D3_I1_5p-Unnamed_0
Genes (188): HNRNPH1, ABHD18, GPBP1, RAD17, NFYC, NASP, AKIRIN1, RAD51C, MDH2, PMS1, CANX, LAMP2, CALM1, PKN2, PAFAH1B1, DRG1, RAB5B, EI24, USP10, SLC30A5, NOL11, ARMC10, FAM221A, MTHFD1, MEF2A, PDCD4, RHOA, LDHA, APLP2, FUT8, CCDC117, SCAMP1, PHACTR2, CREB1, MLF1, NDUFA5, SUSD4, ABHD4, ZCCHC17, SCYL2, STARD3NL, FDFT1, ZFYVE16, RNF13, TYW3, GALNT2, ADD1, NOMO3, HIKESHI, REEP5, ALDH3A2, AP1S2, ACTR10, STAM, CCAR1, CEP57, TRAP1, APC, PCM1, RPRD1B, ERCC1, PDCD10, VEZT, KTN1, PHF20, RBMS2, DPH5, RAC1, OPA1, ZNF90, CHMP7, PBX3, PTCD3, COA8, HNRNPUL1, TCF25, CTNNA1, MFF, ALDH2, MARCHF7, CSNK1G3, IFT88, USP47, OGDH, GOLM2, RBM25, SETD5, WSB1, CSTPP1, MSH6, TERF1, EIF3L, PSMD9, CCNC, SNAP23, HSDL2, CCT7, PKIG, MYG1, MRPL48, PCLAF, CHP1, NSMCE1, CCNB2, ZNF587B, CGRRF1, SLF1, LARP4, TNPO1, ILF3, ITM2C, PDCD6IP, API5, NDUFB5, UBXN4, DYNC1LI2, GSN, CFLAR, PPP6R3, LCLAT1, DRG2, CNOT8, KMT2E, MGST2, MDH1, C11orf58, BTBD3, SLC3A2, UBAP1, ARB2A, TMEM50A, ABI2, ZC2HC1A, ATP2C1, NQO2, MLLT10, FNTA, BMF, VPS26A, WARS1, HACD3, KIF2A, PPP2R1A, SNRNP70, DECR1, CDCA7, WASHC4, ITSN1, IFTAP, IFT38, SMIM7, KAT7, TMEM248, BLOC1S6, NRP1, ACVR2A, CGGBP1, NAA60, TTC17, VAPB, KCTD20, CEP57L1, RSPRY1, DYNC1I1, ETF1, APPL1, CIBAR1, ATG10, SEH1L, ADD3, METTL5, QPCT, UBXN2B, HSD17B4, BCL2L13, CSNK1A1, ADAM10, ICE2, RNF10, PCCB, DGUOK, HADH, SFT2D2, PPP2R5C, CDS2, PHF3, U2AF1, GCC2

Column: 13059_2019_1644_MOESM4_ESM.xlsx-j_D3_I1_3p-Unnamed_0
Genes (84): ZC2HC1A, KCTD20, FAM114A1, NOL11, ZNF93, CSNK1G3, TEX264, DECR1, HADH, TYW3, CNOT8, CALM1, TIMM23B, CANX, BTBD3, PDCD10, POLB, PMS1, BLOC1S6, EI24, ACVR2A, LARP4, CTNNBL1, SRR, CSNK1A1, TBPL1, ARCN1, CCDC117, RNPEP, NRP1, CTNNA1, RAD17, APC, ATP5MG, RSPRY1, STT3A, ABHD18, PPP6R3, MDH2, FDFT1, HAUS1, ZNF90, PSMD9, CSTPP1, ADD1, TDG, ZNF791, HIKESHI, CHP1, MTHFD1, DDX42, PCM1, GOLM2, CAPN7, DRG1, SNRNP70, PDCD6IP, ARB2A, ARPP19, ANXA2, MDH1, ARMC10, IFTAP, STARD3NL, PTCD3, KMT2E, CYB5R2, CGGBP1, NDUFA7, TMEM248, RAC1, STAM, ATP2C1, IFT88, CFLAR, PSMA6, VAPB, CCT7, HNRNPH1, PAIP2, APPL1, ICE2, ZFYVE16, NLN

Column: 13059_2019_1644_MOESM4_ESM.xlsx-k_D3_A-Unnamed_0
Genes (90): CHP1, MTHFD1, ZNF90, FGFR1, KMT2E, RNF10, FUT8, GABRB3, MLF1, ACVR2A, TBPL1, CSNK1A1, DECR1, CCDC117, PAIP2, CYB5R2, CALM1, ATP2C1, SMARCAD1, CGGBP1, SCAMP1, FAM114A1, TNPO1, TIMM23B, ARMC10, USP3, TYW3, CAPN7, ICE2, ABHD18, RBM25, RBMS2, RNF13, RAB5B, CIBAR1, C9orf85, RRM1, IFT88, PDIA3, MDH1, PDCD10, PTCD3, ADD1, ADD3, C11orf58, ABI2, SETD5, CDCA7, TEX264, FDFT1, PCMT1, EI24, STT3A, PDCD6IP, CEP57, HNRNPH1, UBXN2B, ANXA2, LDHA, SMIM7, POLB, SEH1L, ZC2HC1A, DDX42, CANX, STARD3NL, DRG2, MAPKAP1, KCTD20, RSPRY1, RAC1, NDUFB5, GCC2, ZCCHC17, OPA1, ACTR10, PPP6R3, ATP5MG, APPL1, ZNF791, ARCN1, SNAP23, CTNNBL1, WBP2, REEP5, PSMA6, TDG, CTNNA1, CGRRF1, TMEM248

Column: 13059_2019_1644_MOESM4_ESM.xlsx-l_D3_I2_5p-Unnamed_0
Genes (75): GOLM2, FKBP9, PSMD9, ATP5MG, ACVR2A, APC, STARD3NL, HNRNPH1, ATG10, ATP2C1, RRM1, PHF3, SCAMP1, SMARCAD1, HIKESHI, SPIN1, CALM1, MLLT10, PHF20, SNAP23, CANX, POLB, CHP1, WASHC4, IFT88, ZNF90, ZNF587B, ALDH3A2, CIBAR1, FDFT1, C9orf85, MFF, BMF, PKIG, CNOT8, TEX264, RSPRY1, KCTD20, ICE2, TYW3, MSH6, MTHFD1, FGFR1, CREB1, GCC2, ABHD18, ARMC10, CCNC, CSNK1G3, CGGBP1, MLF1, FUT8, VPS26A, DDX42, WFDC2, CGRRF1, BBIP1, PHACTR2, PAIP2, SLC30A5, DECR1, PSMA6, FAM114A1, NASP, CAPN7, TIMM23B, STT3A, CEP57, TCF25, ADD1, USP3, LUC7L3, EI24, GABRB3, TBPL1

Column: 13059_2019_1644_MOESM4_ESM.xlsx-m_D3_I2_3p-Unnamed_0
Genes (82): BMF, MRPL48, MAMLD1, ALDH2, OGDH, RSPRY1, PHF3, ARB2A, NASP, IFTAP, ZFYVE16, STARD3NL, RBMS2, MLF1, ATP5MG, FKBP9, GALNT2, SMARCAD1, PDCD4, HACD3, POLB, METTL5, HNRNPH1, TYW3, CREB1, USP10, SEH1L, C9orf85, APC, UBXN2B, SPIN1, VEZT, LUC7L3, PAFAH1B1, VPS26A, BBIP1, CCT7, CAPN7, DDX42, EI24, FDFT1, RNF13, CEP57L1, DECR1, APLP2, CTNNA1, CCNC, GOLM2, ACTR10, RNPEP, NDUFB5, TNPO1, ARPP19, ADD3, MEF2A, KTN1, ABI2, NDUFA5, LCLAT1, ADD1, HSD17B4, TRIM6, PCLAF, SLC3A2, CALM1, ICE2, TDG, CDCA7, FUT8, ZNF93, MDH1, RAD17, TMEM50A, RPS5, SCAMP1, DYNC1LI2, ABHD18, SCYL2, NLN, SLF1, DRG1, SETD5

Column: 13059_2019_1644_MOESM4_ESM.xlsx-n_D3_C2-Unnamed_0
Genes (73): TYW3, HSDL2, UPF3A, SLF1, PTCD3, SLC30A5, SCYL2, TIMM23B, HAUS1, ATP5MG, ACTR10, IFTAP, ABHD18, NASP, NDUFB5, PCMT1, MGST2, UBAP1, PDCD10, CSNK1G3, HSD17B4, BLOC1S6, SCAMP1, KIF2A, ZNF90, ZNF791, MDH1, VEZT, BCL2L13, ERCC1, PDIA3, ZC2HC1A, METTL5, TNPO1, ILF3, APC, EI24, VPS26A, PSMA6, CALM1, ZFYVE16, CCT7, WASHC4, RNF13, MLLT10, FDFT1, SLC3A2, DNAJA3, TTC17, NOMO3, MRPL48, HADH, SPIN1, SMARCAD1, TRIM6, GCC2, POLB, LARP4, ARB2A, RAC1, BMF, HIKESHI, PHACTR2, MARCHF7, ALDH3A2, CEP57L1, HNRNPH1, STT3A, RRM1, C9orf85, PCM1, CGRRF1, HACD3
